Gene lists read by software from the paper's tables and supplementary files (Rummagene). Names were converted to human gene symbols, whatever the organism studied; row order is not kept.

Genes (68): SIDT2, SLA, GNB1, EPCIP, EPB41L5, SUSD1, TMC8, CREB3L1, ADAM22, PLTP, TNPO2, CRACD, SF1, SLC6A8, NCOR2, ZNF740, AGRN, ADO, FOSB, CLIC5, AKR1C3, NUS1, FLAD1, HPSE, IMP4, CCDC180, FSCN1, CCDC77, HOMER2, LRRC8A, ZFPM2, NOL4L, RUNX1, JHY, TLE1, LEFTY2, CAMK2B, DCSTAMP, ELN, GBGT1, ADGRA2, ACO2, S100A7A, HAND2, PLEKHA1, MRTFA, CRISPLD2, ADPRHL1, IYD, CES2, CTBP1, POLL, PLPP3, AGO2, SLC68A1, KNOP1, TMEM183A, SETD9, CRLF2, STRA6, FBXO28, BIN3, CRTC1, ZNF865, DGAT1, PLXNA2, DESI2, PPP6R1
Column: 13287_2025_4462_MOESM1_ESM.docx-1-miRDB

Genes (28): AGO2, ZIC4, CARM1, SF1, SLC25A22, PLPP3, NFIC, FCRLB, REEP5, DBNL, ZNF865, MFRP, HAND2, ALDH4A1, STC2, NCOR2, TNRC6B, CRISPLD2, CRTC1, HIF1AN, EPB41L5, CBX6, ZNF740, NOL4L, FBXO28, SIDT2, NUS1, MLEC
Column: 13287_2025_4462_MOESM1_ESM.docx-1-TargetScan

Genes (164): CTDSP2, ZNF740, ZNF512B, SLC7A5, TRAK1, CCNF, LRRC8A, PPP6R1, CACNB4, MKLN1, VEZF1, KLF12, PPM1H, NUFIP2, TBC1D20, TGFBRAP1, ARHGDIA, CCDC77, DESI2, SEMA6D, ACO2, MEX3C, CRISPLD2, TPM3, SRC, RASAL2, EIF4E3, IFFO2, KAZN, VPS53, ZBTB41, DAG1, SF1, SNX27, TRDMT1, SND1, ADD3, NFIC, CLIC5, UBE3B, CRTC1, FCRLB, CTBP1, PSMA4, CREB3L2, STC2, CLINT1, AGO2, PLTP, BUB3, NDST1, PCBP2, ZIC4, PPARA, VAMP1, MAPK1, GNB1, ALDH4A1, ZFPM2, AK2, HAND2, PITPNM2, TNRC6B, PLAGL2, GRK3, HIF1AN, EHD2, MGAT4A, KIF1A, S100A16, CDC25A, USP42, PCDH10, ARK2C, URM1, AGO1, MRTFA, FBXO28, CSF1, RNMT, KSR2, ZNF865, AKR1C3, GNL3L, REEP5, CES2, PTBP3, ATXN2L, PLPP3, STK40, ZBTB5, SUSD1, CREB3L1, GRSF1, MLEC, PCSK6, ANKRD52, SIDT2, NF2, KAT6A, DBNL, TNPO2, SUSD6, TRIM27, GSK3A, GOLGA7, CBX6, POM121C, TLE1, DGAT1, RUNX1, FN3K, PABPN1, NCOR2, MAVS, ENC1, UBP1, RRP1B, DVL3, LNPK, AGAP3, LEFTY2, ZNF445, FZD1, MECP2, FBXW11, KLF13, PPP1R12B, CARM1, ANKRD54, FBXW7, NUS1, SLC25A22, PLEKHA1, CAMK2B, MNT, TTC39C, SLC6A9, NPM1, CSDE1, MTCL2, CELF2, ADO, ADGRA2, ADPRHL1, SRGAP3, PRKCB, ERBB4, HOOK3, PDXK, NOL4L, ELN, MFRP, EPB41L5, ONECUT2, BTBD9, HPSE, PAN3, SMAD5, RUMY2, PLXNA2, CRACD, AGPAT1, ORAI1
Column: 13287_2025_4462_MOESM1_ESM.docx-1-mirDIP

Genes (9): TP63, EZR, AKT2, FBXO28, DLX1, GAS1, BCL2L1, SOX1, CX3CR1
Column: 13287_2025_4462_MOESM1_ESM.docx-1-References

Genes (252): SLC7A1, CCL11, C5AR1, KLRK1, MGMT, ATG5, TCF7L2, CAMKK2, MECOM, PYCR1, SIAH1, DYNC1H1, EIF2AK4, ABCG2, IFNAR1, CYP4F2, TFEB, ADRB3, GLA, SORD, CD28, BSG, IGF2BP2, ASPA, CDKN2B, PFKM, NCF4, GIGYF2, ADAM10, ITGA2, ALDH3B1, SELENOP, CXCL16, TLR5, FRZB, KIT, RTN4, FH, H3C14, ANXA11, LYRM4, CUL1, CDC25C, MMP8, GPX8, MMD, SFXN4, TPPP3, BGLAP, PEPD, SMPD1, ACAD8, GADD45B, PGAM5, VNN1, MTTP, MUC5AC, ENC1, SELENOK, CANX, OSM, GRM1, KIAA0319L, MAPKAPK5, TOP1, FABP1, YAP1, GADD45G, ZFAND1, CUL3, NEK1, DGKQ, LANCL1, HAO1, GPX5, SLC4A1, HAMP, PIK3R2, ADH1A, HSPG2, PPP5C, BCR, TNIP1, CFAP410, HPX, AQP1, TARS2, CPQ, GLT8D1, DNM2, LCAT, SLC7A11, IKBKG, NEDD8, PDGFB, NOSIP, WRN, ACTN4, RYR3, ALDH3A2, TLR7, OTC, PTPRC, IL16, DUOX1, POU5F1, IL6R, CACNA1A, SELENOT, SPARC, BRAF, CXCR1, UCN, FOXJ1, PKD1, SLC8A1, CXCL2, PIK3C3, BCL2A1, MAPK13, VTN, SCN4B, PTPA, EPHA4, NEFL, CX3CR1, UBQLN4, MKI67, IL33, CYP21A2, ATP5PD, VEGFC, TNFRSF11B, ENDOG, HPRT1, PDE4A, CD38, HDAC9, SUMO1, KCNT1, TLR6, DMPK, CD274, DHFR, FAAH, NFU1, HDAC2, UCN2, VIPR1, IL12B, TAT, AURKA, TALDO1, CYP20A1, NOD2, FANCD2, TEK, AREG, TP53INP1, CLIC1, MTA1, RPTOR, SFTPB, ACACA, JAZF1, MAP3K1, FCGR3A, FMO4, ITGB3, UBE2D2, CCR5, MT-CO3, SORCS2, DYRK1A, AQP4, TNFSF4, FADD, TNFRSF10A, IL11, CAMK4, LIN28B, SLC40A1, RBP4, LBR, EEF2, MAPK12, C5, DUSP19, CIITA, SLC25A1, UTRN, IL1RAPL2, BBC3, SDC1, HPSE, BMP4, PLD1, C3, RAG2, MUC1, TTPA, MRAP, MRPS34, RARA, MAPK8IP1, HRH2, CD46, FYN, FIS1, PKP2, GRIN1, FAM120A, SET, GDF15, CYB5A, TLR8, HK1, ADSL, SIRT6, ABCC3, BACH2, PRKCG, VDR, YBX1, AVP, PHYH, CACNA2D1, NDUFA13, MAP3K11, ISG15, TACO1, SORL1, ACTG1, GAA, CCR7, PEX5, ARNT, KCNE2, CHCHD2, ROCK1, FECH, PRDM10, DNAJC13, CAPN2, VASP, KL, ESR2, OXTR, ACO2, FIG4, PYCR2, CYP19A1
Column: 13287_2025_4462_MOESM1_ESM.docx-2-Gene_Symbol

Genes (268): CDK6, NEIL1, HYOU1, CASP4, ASL, MDH1, TPT1, IL2RA, FOXM1, CYP3A5, TYRP1, FOXO4, GYG1, FGF7, SPR, PLG, HNF1A, CAPN3, BLK, EDNRB, APC, FCGR2B, KRT18, PYGM, RUNX2, CAMK2G, PDK1, SLC2A4, CD69, BAG3, NDUFA9, MMP14, LGALS1, SCO2, JUNB, STK24, CDH5, IRF5, RORA, FKBP1B, MAP3K7, NCAM1, RAD51, IL3, HNF4A, MYLK, NDRG1, MYD88, CCNB1, DEPDC5, CSK, CHEK1, RNASE3, BCL2L11, PPOX, HSPA14, XRCC6, GLO1, EPX, GFM2, ATXN1, NES, AOX1, PRPH, XRCC1, GLS, CFI, UNC13A, HSPA6, XRCC5, TBK1, ERCC8, FTH1, ALOX15, CCNF, STIP1, C4A, SOCS1, RAB5A, CHGA, BDKRB2, LCK, DYSF, CTSG, MAPK7, CHMP2B, RPA1, FASN, CXCL9, JAK1, LRPPRC, ERBB2, TPK1, PIK3C2A, RCAN1, DIABLO, NR1H4, F8, LAMP1, DAXX, PPARD, BCL6, FKBP5, NR2C2, ZC3H12A, SCP2, HRH1, PDGFRB, TNFSF11, TP73, MSRB3, H2BC21, FMO2, ODC1, CD34, DDAH1, VCL, GLE1, ANGPT2, PLCB1, SLC19A3, CD55, NOSTRIN, DSP, GSTM4, TPM1, SLC18A2, TMEM161A, GZMB, HERPUD1, BRCA2, CYP2C8, LPA, AHR, SNCB, INSR, ATR, EPHX2, UBQLN1, MSH2, SELL, CCK, STAT4, LGALS3, VAPB, SULT1A3, DDC, MYH6, PRKCZ, DNAH8, NDUFS6, F5, BACH1, GLS2, CTTN, LPL, CYP11A1, FTL, GH1, GADD45A, PGK1, PDIA3, ABCA1, NDUFA1, TIMP2, RRM2B, TRPV4, GSTM5, ITIH4, VHL, TRPA1, TAF15, MDH2, MLYCD, SERPINF1, AGRN, ALOX12, MT-ND6, RETN, SLC25A27, PPP3CA, CR1, PSIP1, GSN, ADRB1, ELAVL1, PPIG, DNAJB1, BLOC1S1, SERPINH1, PLAUR, PPIA, GAL, CFH, ABCC2, NDUFA10, PKM, AR, SCARA3, PRKD2, AKAP9, COA8, NR1H2, CALB2, B2M, MME, NRAS, MUTYH, ACOX2, SUMO2, CYP17A1, MICB, HLA-A, SMAD2, PTX3, UBQLN2, VKORC1L1, PML, PIGA, IL23A, UNG, TNFRSF10B, MMP7, DES, ABCC8, SOX2, SCARB1, PF4, SCGB1A1, IGF2BP1, TACR1, SLC11A2, HK2, MCU, NDUFS7, COX15, PEX11B, SFTPD, GRIN2A, HBEGF, CYC1, NQO2, NME1, EZH2, GFER, MSN, CD86, STK4, TGFA, MSR1, PTGIS, SREBF1, PNKP, UBC, VPS13C, PTPN3, TPI1, IL2RB, ERO1A, NTF4, FMR1, CDH2, TRAF2, PDLIM4, CDK4, RHOD, SENP3, GP1BA
Column: 13287_2025_4462_MOESM1_ESM.docx-2-Gene_Symbol_1

Genes (267): ACTA1, ANGPT1, KCNMA1, ADPRS, PDIA2, FKRP, FCGR3B, CBS, ADA, KIF1B, EPAS1, SYP, KCNJ2, EIF2B3, TUBA1B, CDKN1B, NDUFB9, SRXN1, PDYN, TNFAIP3, EIF2B4, ATXN3, AIF1, TBP, CR2, MTFMT, RB1, EPRS1, AHSP, ISCU, GRM5, OXA1L, SIL1, MAPK11, IL15, FCGR2A, MT-ND3, CCN2, ADAM17, IGF2, HSPA1B, GRB2, DLG4, BMP2, PLAT, GLUD1, CXCL1, MCL1, HDAC1, LCN2, CEBPB, RNF112, SETX, NLRP3, SMARCA4, GRN, SDHAF2, ADAMTS13, CLEC4A, MTR, COQ2, ATF3, KCNQ1, PFN1, SETD2, COX6B1, FLT1, MFN2, IKBKB, HSPB2, ERBB4, PPP1R15A, TYK2, CXCR3, EIF2AK1, CALB1, APOB, KLF2, DDAH2, IGF1R, NTRK2, BTD, XIAP, SMAD4, ALDH3A1, SLC17A5, BRF2, CHCHD10, GAD1, BIRC5, NRG1, HGF, PLA2G4A, RAF1, DRD4, CNTF, DRD1, CST3, KLF4, BECN1, EP300, FOXP3, UCP1, MMP3, BAD, STK39, IFNA1, CCL4, DRD3, NTHL1, DNASE1, FMO1, GSS, HLA-B, HTR2C, STK25, PLA2G2A, DYNLL1, HMGCL, C4B, CALM2, TNFSF10, ACSL4, CHUK, FDXR, TLR3, HSP90AB1, SLPI, MMP13, CDH1, CYP2B6, ABCC1, TRIM21, KCNE1, NAT2, SESN1, MAP2K7, PTS, FGF1, DSPP, CFLAR, VIM, MBL2, EIF4G1, PCNA, PENK, GHRL, NGFR, SLC1A1, ANXA2, ITGAL, GRIA1, NOL3, RPS6KA5, NTRK1, ATF2, CSF2, LTA, NAMPT, SRF, IDO1, PTPN1, KRT8, QDPR, ANK2, GRIN2B, CFTR, RELA, HMGCR, CYP2A6, CPOX, PVALB, ALDH1A1, RXRA, IRF1, MRPS14, ELN, PKLR, APAF1, NRF1, CAMP, AKT2, SOCS3, TYMP, EIF4EBP1, H2AX, ALDH9A1, CD80, PEX12, CXCL10, CD79A, IRAK1, MRPL44, GJA1, NTS, LPO, DHCR24, ACTN2, CASP2, NDUFS8, OPTN, LYN, S100A9, STK11, CTSB, OPRD1, TLR9, MT-ND4, ADCY10, GAP43, TSC1, MT3, MBP, MAP2K6, PLCG1, IFNB1, IL5, HSD17B10, ACE2, CYP27A1, THBS1, TIA1, EDNRA, PSEN2, NLRP1, LONP1, ALAD, CCNA2, E2F1, GCLM, PECAM1, NDUFS2, STUB1, MYO9A, MATR3, LTF, IRS1, TJP1, DMD, RPS6KB1, CXCR4, TRAP1, PDGFRL, GSTA2, CCS, ABCB1, ECE1, PIK3CB, TGM2, HBA1, SGK1, SCO1, SLC6A2, ARG2, CCR6, ELK1, CD4, PRKAB1, CHKA, ITGB2, ACTB, PDCD1, NDUFA6, NDUFS1, ENO2, NTF3, CDK1
Column: 13287_2025_4462_MOESM1_ESM.docx-2-Gene_Symbol_2

Genes (270): AMPD1, ERN1, OXR1, A2M, PTK2B, ENO1, TSC2, TSFM, GPX7, CHKB, ETS1, ADCYAP1, COL2A1, PLAU, HSPA9, GLUL, REST, ACHE, CYB5R3, MAP2K4, IGF2R, TGFB2, CACNA1S, SLC18A3, SLC1A2, KCNH2, MAP2K1, DCTN1, KCNJ5, FGF2, VIP, REN, CYP2C19, CRAT, PRDX4, NDUFV2, ADM, AKR1A1, CCL3, DNM1L, HMOX2, DUSP1, IL1R1, ANG, DAO, TRMT10C, ADORA2A, DLD, NPPA, PON3, MAP2K3, MIF, TGFBR1, SIRT3, OPRM1, NAGS, CRYAA, S100A8, SCN4A, GLUD2, ADRB2, GPX2, TGFB3, UBE2L3, DAPK1, MT-ND2, UCP3, NR4A2, DNMT1, FASLG, EPHX1, GSTA1, SNTA1, IDH2, ADH1C, CSF3, DRD5, SYK, IL4, TXNRD2, HSD17B4, TREX1, CDK5, IL1RN, CTSD, CASP1, PGD, TTN, HNRNPA1, MT-ND5, SESN2, PTK2, BRCA1, GSTO1, SDHC, EGR1, TIMP1, NCF1, ALOX5, OXT, PRKCD, ITGB1, TXNIP, MRPS22, CPT1B, OGDH, AGTR1, SMAD3, CYP2C9, HTT, SIRT2, TTR, ATP13A2, TGFBR2, EHHADH, CDK2, IDH1, MAP2, TUFM, GNAS, PNPT1, GLRX2, HFE, NPPB, TECRL, AKR1B1, CD36, NFKBIA, NPM1, IAPP, EIF4E, UCP2, NOTCH1, ECHS1, PRKG1, EPHA3, DLST, PAH, P4HB, IREB2, GLRX, PRKD1, GPX4, SERPINA3, MTHFR, CDKN2A, ATXN2, ERCC6, KRIT1, ITPR1, MAPKAPK3, GSK3B, NDUFAF2, TRPV1, BAK1, CYP11B2, SUOX, SDHAF1, NFE2L1, CNR1, PTGS1, ADH5, APOA1, G3BP1, DBH, FUS, PXN, EEF1A1, SLC25A3, GPT, POR, MYC, POMC, MGST1, GSTM2, KRAS, AOC3, CD44, PTEN, H2AC18, HTR1A, EIF2AK2, MRPS16, ACP1, LAMP2, ELANE, PLA2G7, BCL2L1, CALR, SERPINA1, GSTO2, HTR3A, CSF1, IL17A, STAT1, CREBBP, CXCL12, TAC1, RAC2, SLC5A7, PTPN11, MT-CO2, JAK2, SGCB, OPA1, PIK3R1, HSP90B1, UGT1A1, SCN2A, NR3C2, F3, SST, FMO3, MET, TSPO, FGFR1, TOR1A, CACNB4, FN1, GCDH, BACE1, GCLC, CCL5, BCHE, TREM2, OSER1, H6PD, MMP1, PRODH, CRHR1, HLA-DRB1, TF, SLC25A13, ITGAM, GSTM3, UCHL1, MTRFR, CASP7, ENG, VARS2, ATP2A2, CDC42, PTPN22, PRKCB, APOH, S100B, CARS2, PLA2G6, TFAM, HLA-DRA, OSGIN2, CD40, NEFH, GSTA4, HCRT, FXN, CALM3, PRKCA, SNCAIP, TFRC, IL18, TNFRSF1B, SIGMAR1, TPH1, CS, MECP2, ACO1, PPIF, VDAC1, NGB
Column: 13287_2025_4462_MOESM1_ESM.docx-2-Gene_Symbol_3

Genes (275): NOS2, NQO1, C1QBP, GBA1, TXNRD1, IL2, TLR4, HSPA5, ABCD1, HIF1A, HSPA8, PIK3CG, TGFB1, PRNP, ETFB, CALM1, MT-CO1, CXCL8, ARG1, CYGB, BLVRB, POLG, DDIT3, NDUFS3, CCND1, MAPK14, GCH1, GTPBP3, BCL2, STAT3, ATF4, XDH, ALB, FARS2, ADIPOQ, SOD2, TNFRSF1A, BAX, PPARG, ASS1, AIFM1, PARP1, OLR1, PDE5A, CRYAB, GSTM1, NOS1, IL6, PPARA, KEAP1, MTOR, MAOA, MAPK8, TXN, NUDT1, LDLR, TPO, SOD1, COX5A, CRP, PTGS2, SLC22A5, HMOX1, FOS, SLC25A20, PRDX2, SELE, SOD3, IL10, CASQ2, MAPK9, TRPM2, GSR, AARS2, NR3C1, PSEN1, OXSR1, VWF, ACADM, EIF2AK3, ANXA5, GPX3, MT-ATP6, PRKN, ACE, ATF6, CCL2, GFM1, SLC2A1, SLC25A4, TYR, RYR2, SLC1A3, C9orf72, BDNF, NOS3, CACNA1C, TERT, F2, VCAM1, SIRT1, CPT1A, NOX1, MSRA, TARDBP, HSPB1, NOX4, PPARGC1A, SLC6A3, HMGB1, CYP3A4, CHAT, NDUFA12, TP53, G6PD, SP1, CASP8, IGF1, CREB1, TH, SRC, MPO, GAPDH, MB, SDHD, CASP3, IL13, MDM2, CDKN1A, NGF, MMP9, MT-ND1, PRL, COMT, CASP9, NOS1AP, CAT, PC, SQSTM1, PON1, IFNG, RYR1, MAPKAPK2, NFE2L2, HTRA2, ACADL, FAS, APEX1, MTO1, HBB, EDN1, GSTT1, CYP1A1, ACAD9, CYBB, NDUFS4, ICAM1, TRDN, PRDX5, HSP90AA1, CAV1, PARK7, GDNF, VEGFA, SNAP25, ABL1, MSRB2, RAC1, PRKAA1, LRRK2, MAP3K5, THBD, CDKN3, TNF, APP, CYP2D6, GFAP, HSPD1, PRKAA2, BMP6, EPO, RPS27A, PDHA1, ELAC2, GSTP1, MAPT, AGT, ACADVL, NDUFB8, EIF2S1, HRAS, PRDX6, TXN2, AGER, EGFR, SNCA, ETFA, GPX1, HP, SERPINE1, TLR2, CYP1A2, JUN, ALDH2, CALCA, HTR2A, SDHB, CTLA4, NPY, MMP2, HADHB, HADH, KDR, XBP1, EGF, FOXO3, FOXO1, LOX, NDUFV1, SLC6A4, MAPK3, CYBA, MT-CYB, CYCS, CYP1B1, ESR1, MAPK10, SELP, GGT1, HADHA, VCP, IL1B, SCN5A, CPT2, HSPA4, AKT1, RHOA, CRH, LEP, HSPA1A, CLU, CAV3, ATM, CTNNB1, OGG1, PON2, SDHA, NFKB1, SPP1, PINK1, MYH7, PRDX3, LMNA, SHC1, KNG1, MSRB1, CP, PIK3CA, ACOX1, ETFDH, HBG2, IL1A, OSGIN1, PRDX1, SELENON, ATP5F1A, HSF1, DRD2, INS, MAPK1, NCF2, MAOB, APOE, ACADS, CYP2E1
Column: 13287_2025_4462_MOESM1_ESM.docx-2-Gene_Symbol_4

Paper: PMC12224499
